Source: Rummagene, which extracts columns of genes from supplementary tables. Genes are given as human symbols even where the study used another organism, and not in the table's order.

Genes (15): MMP1, MMP10, MMP12, MMP13, MMP14, MMP15, MMP17, MMP19, MMP2, MMP20, MMP24, MMP3, MMP7, MMP8, MMP9
Column: ENEURO.0031-23.2023.nxml--Inhibition; ENEURO.0031-23.2023.pdf-13-Unnamed_0
Caption: and were found to have distinct MMP inhibitory profiles as measured by percent inhibition (**Table 6**)  The TIMP2 constructs had distinct MMP inhibitory profiles10 nmMMP1MMP2MMP3MMP7MMP8MMP9MMP10MMP12MMP13MMP14MMP15MMP17MMP19MMP20MMP24

Paper: PMC10275401
